Source: Rummagene, which extracts columns of genes from supplementary tables. Genes are given as human symbols even where the study used another organism, and not in the table's order.

Genes (7): ANLN BCAN CDC25C GPRIN1 GRIA1 IGF2BP1 KRT6A
Column: 41598_2025_Article_17884.nxml-Table_1-Gene

Paper: PMC12494920
